Paper: PMC7991082
Gene lists read by software from the paper's tables and supplementary files (Rummagene). Names were converted to human gene symbols, whatever the organism studied; row order is not kept.

Column: fcell-09-634347.nxml--Gene
Caption: were designed to generate intron-spanning products of 101–150 bp (primer sequences are listed in **Table 1**)  Primers for real-time PCR (RT-PCR)COF1ARPC1AARPC2ARPC3ARPC4ARPC5LDBNLENAHWASLBRK1GAPDH
Genes (10): ARPC1A, ARPC3, DBNL, GAPDH, BRK1, ARPC4, ENAH, ARPC5L, ARPC2, WASL
